Paper: PMC3742587
Gene lists read by software from the paper's tables and supplementary files (Rummagene). Names were converted to human gene symbols, whatever the organism studied; row order is not kept.

Column: pone.0070964.s005.xlsx-Sheet1-Unnamed_2
Caption: for three of these SNPs. In total, we analyzed 45 SNPs (Figure S1 and **Table S1**)  SNPs selected based upon previous BD GWAS. (XLSX)  Click here for additional data file
Genes (25): NFIX CACNA1C PTPRT ADGRL4 CACNB2 ITIH1 MCTP1 ANK3 NFIA MAD1L1 PBRM1 MGAT4A TRANK1 SP8 DHH MYO5B ITIH3 CACNA1D NCAN PALB2 KCTD12 SPRED1 EPHA6 TOP6BL RASIP1

Column: pone.0070964.s006.xlsx-Sheet1-Unnamed_3
Caption: results, which indicated a nominal association signal (uncorrected P<0.05). Complete results are presented in **Table S2**  Association analysis for all SNPs. (XLSX)  Click here for additional data file
Genes (22): EPHA6 MYO5B ADGRL4 ANK3 ITIH3 DHH TRANK1 CACNA1D PALB2 KCTD12 PBRM1 CACNB2 NFIX CACNA1C TOP6BL SPRED1 SP8 NCAN MGAT4A ITIH1 MAD1L1 PTPRT
